Paper: PMC6017619
Gene lists read by software from the paper's tables and supplementary files (Rummagene). Names were converted to human gene symbols, whatever the organism studied; row order is not kept.

Column: molecules-23-00287.nxml--Gene
Caption: Trento, Italy. The sequences of the primers used in the amplification are listed in **Table 1**  Sequences of the primers used in quantitative reverse transcriptase real-time polymerase chain reaction qRT-PCRGAPDHp53BAXBCL-2LAMP2PERKLEPGLUT4
Genes (6): BAX, EIF2AK3, GAPDH, LAMP2, LEP, SLC2A4
